Paper: PMC11070697
Gene lists read by software from the paper's tables and supplementary files (Rummagene). Names were converted to human gene symbols, whatever the organism studied; row order is not kept.

Column: mmc1.docx-1-Unnamed_0
Genes (41): ACTB, AGT, ATF1, B2M, BCL10, BCL3, BIRC2, BIRC3, CCL2, CCL5, CD27, CHUK, CSF1, CSF3, CXCL8, EGR1, GAPDH, GUSB, HMOX1, HPRT1, ICAM1, IRAK2, JUN, LTBR, MAP3K1, NFKBIE, PPIA, PSIP1, RELA, RELB, RHOA, RPL13A, RPLP0, STAT1, TBK1, TIMP1, TLR3, TNFAIP3, TNFRSF10B, TNFRSF1A, TRAF6
